Paper: PMC12052891
Source: Rummagene, which extracts columns of genes from supplementary tables. Genes are given as human symbols even where the study used another organism, and not in the table's order.

Column: ftox-07-1549268.nxml-TABLE_1-Gene_abbreviation
Genes (10): IL6 CD14 HDAC2 COL1A1 CCL2 STAT1 PLAU ABCB4 TNFRSF1B IL12A
